Source: Rummagene, which extracts columns of genes from supplementary tables. Genes are given as human symbols even where the study used another organism, and not in the table's order.

Genes (10): KIRREL2, LHFPL3, MRGPRF, NBEA, SLC44A2, TFR2, TMEM150A, TMEM201, TRHR, UBXN2A
Column: 41540_2019_90_MOESM4_ESM.xlsx-CRC_GeneSets-Unnamed_1048
Caption: of the data, the clusters of co-expression (subsequently referred to as modules, Supplemental Table **2**)  Supplemental Table 2

Genes (9): KLB, MRPS21, NBPF20, SLX1A, TH, TMEM150C, TMEM231, TRIM3, UBXN7
Column: 41540_2019_90_MOESM4_ESM.xlsx-CRC_GeneSets-Unnamed_1049
Caption: of the data, the clusters of co-expression (subsequently referred to as modules, Supplemental Table **2**)  Supplemental Table 2

Genes (10): IRAG1, KLC3, LHFPL4, NCAM2, SLX4, THAP1, TMEM170B, TMPO, TRIM54, UFL1
Column: 41540_2019_90_MOESM4_ESM.xlsx-CRC_GeneSets-Unnamed_1050
Caption: of the data, the clusters of co-expression (subsequently referred to as modules, Supplemental Table **2**)  Supplemental Table 2

Genes (9): KLF1, LHPP, MS4A14, NCKAP5L, PEDS1, SMAGP, THAP2, TRO, UNC45A
Column: 41540_2019_90_MOESM4_ESM.xlsx-CRC_GeneSets-Unnamed_1051
Caption: of the data, the clusters of co-expression (subsequently referred to as modules, Supplemental Table **2**)  Supplemental Table 2

Genes (9): KLF14, LHX3, MSANTD3, NCOA1, PEDS1-UBE2V1, SMARCA4, TIAM2, TMTC2, UPF2
Column: 41540_2019_90_MOESM4_ESM.xlsx-CRC_GeneSets-Unnamed_1052
Caption: of the data, the clusters of co-expression (subsequently referred to as modules, Supplemental Table **2**)  Supplemental Table 2

Genes (8): KLHDC7A, LHX5, NCOR2, SMARCB1, TMEM192, TMTC3, TRPV4, URI1
Column: 41540_2019_90_MOESM4_ESM.xlsx-CRC_GeneSets-Unnamed_1053
Caption: of the data, the clusters of co-expression (subsequently referred to as modules, Supplemental Table **2**)  Supplemental Table 2

Genes (9): KLHL11, LIM2, MSC, NDN, SMARCD1, TLE6, TPD52L1, TSGA10IP, USP6NL
Column: 41540_2019_90_MOESM4_ESM.xlsx-CRC_GeneSets-Unnamed_1054
Caption: of the data, the clusters of co-expression (subsequently referred to as modules, Supplemental Table **2**)  Supplemental Table 2

Genes (9): KLHL17, LIN28B, NDRG4, SMG7, TLX2, TNMD, TPI1, TSKS, USP24
Column: 41540_2019_90_MOESM4_ESM.xlsx-CRC_GeneSets-Unnamed_1055
Caption: of the data, the clusters of co-expression (subsequently referred to as modules, Supplemental Table **2**)  Supplemental Table 2

Genes (9): KLHL22, MSN, NDST1, SMG9, TMCC2, TNNC2, TPRKB, TSPAN10, USP31
Column: 41540_2019_90_MOESM4_ESM.xlsx-CRC_GeneSets-Unnamed_1056
Caption: of the data, the clusters of co-expression (subsequently referred to as modules, Supplemental Table **2**)  Supplemental Table 2

Genes (9): COXFA4L2, KLHL41, MSRB3, SMIM7, TMEM44, TOB1, TRA2B, TSPEAR, USP34
Column: 41540_2019_90_MOESM4_ESM.xlsx-CRC_GeneSets-Unnamed_1057
Caption: of the data, the clusters of co-expression (subsequently referred to as modules, Supplemental Table **2**)  Supplemental Table 2

Genes (7): KLK3, NEFH, PWWP3B, SMIM22, TOMM34, TRAK2, USP40
Column: 41540_2019_90_MOESM4_ESM.xlsx-CRC_GeneSets-Unnamed_1058
Caption: of the data, the clusters of co-expression (subsequently referred to as modules, Supplemental Table **2**)  Supplemental Table 2

Genes (9): KLK4, MUSTN1, NEFM, SMPD1, TMEM67, TOP1, TRH, TSSK1B, USP45
Column: 41540_2019_90_MOESM4_ESM.xlsx-CRC_GeneSets-Unnamed_1059
Caption: of the data, the clusters of co-expression (subsequently referred to as modules, Supplemental Table **2**)  Supplemental Table 2

Genes (7): KLK5, MXRA5, NEGR1, TMEM91, TOPORS, TRIAP1, USP46
Column: 41540_2019_90_MOESM4_ESM.xlsx-CRC_GeneSets-Unnamed_1060
Caption: of the data, the clusters of co-expression (subsequently referred to as modules, Supplemental Table **2**)  Supplemental Table 2

Genes (8): KLKB1, MXRA7, NES, TMEM114, TP53RK, TRMT2B, TTBK2, VCPKMT
Column: 41540_2019_90_MOESM4_ESM.xlsx-CRC_GeneSets-Unnamed_1061
Caption: of the data, the clusters of co-expression (subsequently referred to as modules, Supplemental Table **2**)  Supplemental Table 2

Genes (6): KLLN, MXRA8, NEXMIF, TRMT11, TTC36, VHL
Column: 41540_2019_90_MOESM4_ESM.xlsx-CRC_GeneSets-Unnamed_1062
Caption: of the data, the clusters of co-expression (subsequently referred to as modules, Supplemental Table **2**)  Supplemental Table 2

Genes (8): KRT1, MYADM, NEXN, TMEM132E, TPD52L2, TRMT61B, TTN, VMP1
Column: 41540_2019_90_MOESM4_ESM.xlsx-CRC_GeneSets-Unnamed_1063
Caption: of the data, the clusters of co-expression (subsequently referred to as modules, Supplemental Table **2**)  Supplemental Table 2

Genes (7): KRT2, MYCT1, NFASC, TMEM151B, TPX2, TROAP, VPS8
Column: 41540_2019_90_MOESM4_ESM.xlsx-CRC_GeneSets-Unnamed_1064
Caption: of the data, the clusters of co-expression (subsequently referred to as modules, Supplemental Table **2**)  Supplemental Table 2

Genes (8): KRT4, MYH9, NFATC4, TMEM154, TRABD2A, TRUB1, TTYH1, VWDE
Column: 41540_2019_90_MOESM4_ESM.xlsx-CRC_GeneSets-Unnamed_1065
Caption: of the data, the clusters of co-expression (subsequently referred to as modules, Supplemental Table **2**)  Supplemental Table 2

Genes (8): KRT5, MYH10, NFIL3, SNORC, TMEM179, TRAF5, TSEN2, TUBA4B
Column: 41540_2019_90_MOESM4_ESM.xlsx-CRC_GeneSets-Unnamed_1066
Caption: of the data, the clusters of co-expression (subsequently referred to as modules, Supplemental Table **2**)  Supplemental Table 2

Genes (7): KRT7, MYH11, NGFR, TMEM239, TRAF6, TSFM, WASHC4
Column: 41540_2019_90_MOESM4_ESM.xlsx-CRC_GeneSets-Unnamed_1067
Caption: of the data, the clusters of co-expression (subsequently referred to as modules, Supplemental Table **2**)  Supplemental Table 2

Genes (8): KRT9, MYL6B, NID1, TMEM242, TRARG1, TRHDE, TSN, WDFY3
Column: 41540_2019_90_MOESM4_ESM.xlsx-CRC_GeneSets-Unnamed_1068
Caption: of the data, the clusters of co-expression (subsequently referred to as modules, Supplemental Table **2**)  Supplemental Table 2

Genes (8): CATSPERH, KRT13, MYL9, NID2, TRIM31, TTC9, TUT1, WDPCP
Column: 41540_2019_90_MOESM4_ESM.xlsx-CRC_GeneSets-Unnamed_1069
Caption: of the data, the clusters of co-expression (subsequently referred to as modules, Supplemental Table **2**)  Supplemental Table 2

Genes (8): KRT33B, MYLK, NINL, TMPRSS11E, TRIM44, TTC21B, UBE2O, WDR11
Column: 41540_2019_90_MOESM4_ESM.xlsx-CRC_GeneSets-Unnamed_1070
Caption: of the data, the clusters of co-expression (subsequently referred to as modules, Supplemental Table **2**)  Supplemental Table 2

Genes (8): KRT34, MYO5A, NIPSNAP3B, TMSB4Y, TRIM58, TTC27, UBTD1, WDR19
Column: 41540_2019_90_MOESM4_ESM.xlsx-CRC_GeneSets-Unnamed_1071
Caption: of the data, the clusters of co-expression (subsequently referred to as modules, Supplemental Table **2**)  Supplemental Table 2

Genes (7): IFT70A, MYO15A, NISCH, TNFRSF8, TRIM68, UCN, WDR27
Column: 41540_2019_90_MOESM4_ESM.xlsx-CRC_GeneSets-Unnamed_1072
Caption: of the data, the clusters of co-expression (subsequently referred to as modules, Supplemental Table **2**)  Supplemental Table 2

Genes (7): KRT75, MYOCD, NKAPL, SNRNP25, TNFRSF10C, TRPC4AP, UCN2
Column: 41540_2019_90_MOESM4_ESM.xlsx-CRC_GeneSets-Unnamed_1073
Caption: of the data, the clusters of co-expression (subsequently referred to as modules, Supplemental Table **2**)  Supplemental Table 2

Genes (9): KRT76, MYOF, NKX2-3, SNRNP70, TNFRSF18, TSC22D2, TTK, ULBP3, WDR59
Column: 41540_2019_90_MOESM4_ESM.xlsx-CRC_GeneSets-Unnamed_1074
Caption: of the data, the clusters of co-expression (subsequently referred to as modules, Supplemental Table **2**)  Supplemental Table 2

Genes (9): KRT77, MYOM1, NKX3-2, SNRPA, TNFSF14, TSGA10, TTLL4, UNC5A, WDR82
Column: 41540_2019_90_MOESM4_ESM.xlsx-CRC_GeneSets-Unnamed_1075
Caption: of the data, the clusters of co-expression (subsequently referred to as modules, Supplemental Table **2**)  Supplemental Table 2

Genes (8): KRT82, MYOT, NLGN2, SNRPD2, TNFSF15, TSPAN5, UNC13A, WDR97
Column: 41540_2019_90_MOESM4_ESM.xlsx-CRC_GeneSets-Unnamed_1076
Caption: of the data, the clusters of co-expression (subsequently referred to as modules, Supplemental Table **2**)  Supplemental Table 2

Genes (9): KRT83, NAALADL1, NLGN4X, SNX15, TNNC1, TSPAN6, TUBA1B, UPB1, WNK1
Column: 41540_2019_90_MOESM4_ESM.xlsx-CRC_GeneSets-Unnamed_1077
Caption: of the data, the clusters of co-expression (subsequently referred to as modules, Supplemental Table **2**)  Supplemental Table 2

Genes (9): KRT85, NAB2, NNMT, SPATA17, TNP2, TSPAN7, TUBA1C, UPK3B, WNK2
Column: 41540_2019_90_MOESM4_ESM.xlsx-CRC_GeneSets-Unnamed_1078
Caption: of the data, the clusters of co-expression (subsequently referred to as modules, Supplemental Table **2**)  Supplemental Table 2

Genes (6): KRTAP1-3, NAP1L2, NOD1, SPATC1L, TTC17, WSB1
Column: 41540_2019_90_MOESM4_ESM.xlsx-CRC_GeneSets-Unnamed_1080
Caption: of the data, the clusters of co-expression (subsequently referred to as modules, Supplemental Table **2**)  Supplemental Table 2

Genes (6): NAP1L3, NOG, ODAD4, TWF1, USE1, XRCC2
Column: 41540_2019_90_MOESM4_ESM.xlsx-CRC_GeneSets-Unnamed_1081
Caption: of the data, the clusters of co-expression (subsequently referred to as modules, Supplemental Table **2**)  Supplemental Table 2

Genes (8): NAP1L5, NOTCH2, SPEF2, TP53BP2, TTC32, TWNK, USP2, XYLT2
Column: 41540_2019_90_MOESM4_ESM.xlsx-CRC_GeneSets-Unnamed_1082
Caption: of the data, the clusters of co-expression (subsequently referred to as modules, Supplemental Table **2**)  Supplemental Table 2

Genes (9): KRTAP3-1, NAV1, NOTCH3, SPEM1, TP53TG5, TTC39A, TXNDC9, USP37, YPEL2
Column: 41540_2019_90_MOESM4_ESM.xlsx-CRC_GeneSets-Unnamed_1083
Caption: of the data, the clusters of co-expression (subsequently referred to as modules, Supplemental Table **2**)  Supplemental Table 2

Genes (9): CBY2, KRTAP4-1, NAV3, NOTCH4, TP73, TTC39B, TXNRD1, VAMP4, YTHDC1
Column: 41540_2019_90_MOESM4_ESM.xlsx-CRC_GeneSets-Unnamed_1084
Caption: of the data, the clusters of co-expression (subsequently referred to as modules, Supplemental Table **2**)  Supplemental Table 2

Genes (8): KRTAP4-2, NBEA, SPHK2, TPO, TTI1, TYMS, VAX2, ZBED1
Column: 41540_2019_90_MOESM4_ESM.xlsx-CRC_GeneSets-Unnamed_1085
Caption: of the data, the clusters of co-expression (subsequently referred to as modules, Supplemental Table **2**)  Supplemental Table 2

Genes (7): KRTAP4-4, NBPF20, NOVA1, SPINT2, TPSD1, TTPA, ZBED6
Column: 41540_2019_90_MOESM4_ESM.xlsx-CRC_GeneSets-Unnamed_1086
Caption: of the data, the clusters of co-expression (subsequently referred to as modules, Supplemental Table **2**)  Supplemental Table 2

Genes (9): KRTAP4-5, NCAM2, NOX4, SPIRE2, TRAPPC3L, TTPAL, TYSND1, VIPR2, ZBTB1
Column: 41540_2019_90_MOESM4_ESM.xlsx-CRC_GeneSets-Unnamed_1087
Caption: of the data, the clusters of co-expression (subsequently referred to as modules, Supplemental Table **2**)  Supplemental Table 2

Genes (8): KRTAP4-6, NCKAP5L, NPPC, SPNS1, TUFT1, TYW5, VPS9D1, ZBTB7A
Column: 41540_2019_90_MOESM4_ESM.xlsx-CRC_GeneSets-Unnamed_1088
Caption: of the data, the clusters of co-expression (subsequently referred to as modules, Supplemental Table **2**)  Supplemental Table 2

Genes (8): KRTAP4-8, NCOA1, NPR1, SPPL2B, TREH, U2AF1, UBE2C, ZBTB26
Column: 41540_2019_90_MOESM4_ESM.xlsx-CRC_GeneSets-Unnamed_1089
Caption: of the data, the clusters of co-expression (subsequently referred to as modules, Supplemental Table **2**)  Supplemental Table 2

Genes (9): KRTAP4-9, NCOR2, NPR2, SPPL3, TREML2, UBA5, UBR2, VPS37D, ZBTB44
Column: 41540_2019_90_MOESM4_ESM.xlsx-CRC_GeneSets-Unnamed_1090
Caption: of the data, the clusters of co-expression (subsequently referred to as modules, Supplemental Table **2**)  Supplemental Table 2

Genes (9): KRTAP4-12, NDN, NPR3, SPRR2G, TRHR, UBE2E1, UBTD2, VWCE, ZBTB49
Column: 41540_2019_90_MOESM4_ESM.xlsx-CRC_GeneSets-Unnamed_1091
Caption: of the data, the clusters of co-expression (subsequently referred to as modules, Supplemental Table **2**)  Supplemental Table 2

Genes (8): KRTAP5-8, NDRG4, NPTX1, SPTAN1, TRIM3, UBE2G2, UCKL1, ZC3H6
Column: 41540_2019_90_MOESM4_ESM.xlsx-CRC_GeneSets-Unnamed_1092
Caption: of the data, the clusters of co-expression (subsequently referred to as modules, Supplemental Table **2**)  Supplemental Table 2

Genes (8): DYNC2I1, NDST1, NPTX2, SPX, TRIM54, UBE2J1, UGT2A3, ZC3H7B
Column: 41540_2019_90_MOESM4_ESM.xlsx-CRC_GeneSets-Unnamed_1093
Caption: of the data, the clusters of co-expression (subsequently referred to as modules, Supplemental Table **2**)  Supplemental Table 2

Genes (8): COXFA4L2, KRTAP7-1, NR2F1, SRF, TRO, UBE2N, UHRF2, WDR62
Column: 41540_2019_90_MOESM4_ESM.xlsx-CRC_GeneSets-Unnamed_1094
Caption: of the data, the clusters of co-expression (subsequently referred to as modules, Supplemental Table **2**)  Supplemental Table 2

Genes (8): KRTAP9-4, NEFM, SRRT, TRPV4, UBE3D, UQCC1, WDR91, ZC3HAV1
Column: 41540_2019_90_MOESM4_ESM.xlsx-CRC_GeneSets-Unnamed_1096
Caption: of the data, the clusters of co-expression (subsequently referred to as modules, Supplemental Table **2**)  Supplemental Table 2

Genes (9): KRTAP9-9, NEGR1, NR3C1, SRSF8, TSGA10IP, UBE4B, UQCRC2, WFDC10A, ZCCHC8
Column: 41540_2019_90_MOESM4_ESM.xlsx-CRC_GeneSets-Unnamed_1097
Caption: of the data, the clusters of co-expression (subsequently referred to as modules, Supplemental Table **2**)  Supplemental Table 2

Genes (6): NES, NR4A3, SSBP3, TSKS, UBXN4, USF3
Column: 41540_2019_90_MOESM4_ESM.xlsx-CRC_GeneSets-Unnamed_1098
Caption: of the data, the clusters of co-expression (subsequently referred to as modules, Supplemental Table **2**)  Supplemental Table 2

Genes (9): KRTAP10-11, NEXMIF, NREP, SSH3, TSPAN10, TUT4, UGGT1, USH2A, WNT4
Column: 41540_2019_90_MOESM4_ESM.xlsx-CRC_GeneSets-Unnamed_1099
Caption: of the data, the clusters of co-expression (subsequently referred to as modules, Supplemental Table **2**)  Supplemental Table 2

Genes (9): KRTAP13-1, NEXN, NRK, SSRP1, TSPEAR, UGP2, USP30, WNT7B, ZCWPW1
Column: 41540_2019_90_MOESM4_ESM.xlsx-CRC_GeneSets-Unnamed_1100
Caption: of the data, the clusters of co-expression (subsequently referred to as modules, Supplemental Table **2**)  Supplemental Table 2

Genes (7): BLTP3A, KY, NFASC, NRP1, USP53, WNT8A, ZNRD2
Column: 41540_2019_90_MOESM4_ESM.xlsx-CRC_GeneSets-Unnamed_1101
Caption: of the data, the clusters of co-expression (subsequently referred to as modules, Supplemental Table **2**)  Supplemental Table 2

Genes (9): BLTP3B, DENND2B, L3MBTL4, NFATC4, NRP2, TSSK1B, VAPB, WNT10A, ZFAND4
Column: 41540_2019_90_MOESM4_ESM.xlsx-CRC_GeneSets-Unnamed_1102
Caption: of the data, the clusters of co-expression (subsequently referred to as modules, Supplemental Table **2**)  Supplemental Table 2

Genes (7): LAIR2, NFIL3, NRXN3, STAP2, ULK4, VAV2, ZFC3H1
Column: 41540_2019_90_MOESM4_ESM.xlsx-CRC_GeneSets-Unnamed_1103
Caption: of the data, the clusters of co-expression (subsequently referred to as modules, Supplemental Table **2**)  Supplemental Table 2

Genes (9): LAMB4, NFKBIA, NSG1, STARD10, TTBK2, UNC50, VAV3, XAGE3, ZFP14
Column: 41540_2019_90_MOESM4_ESM.xlsx-CRC_GeneSets-Unnamed_1104
Caption: of the data, the clusters of co-expression (subsequently referred to as modules, Supplemental Table **2**)  Supplemental Table 2

Genes (8): LARGE1, NGFR, NTM, STAT6, TTC33, UNC93A, VENTX, ZFP30
Column: 41540_2019_90_MOESM4_ESM.xlsx-CRC_GeneSets-Unnamed_1105
Caption: of the data, the clusters of co-expression (subsequently referred to as modules, Supplemental Table **2**)  Supplemental Table 2

Genes (9): LBP, NID1, NUAK1, STEAP3, TTC36, UNG, VIL1, XPR1, ZFP69
Column: 41540_2019_90_MOESM4_ESM.xlsx-CRC_GeneSets-Unnamed_1106
Caption: of the data, the clusters of co-expression (subsequently referred to as modules, Supplemental Table **2**)  Supplemental Table 2

Genes (7): NID2, NXN, STIP1, UQCRFS1, VPS35, XXYLT1, ZFP69B
Column: 41540_2019_90_MOESM4_ESM.xlsx-CRC_GeneSets-Unnamed_1107
Caption: of the data, the clusters of co-expression (subsequently referred to as modules, Supplemental Table **2**)  Supplemental Table 2

Genes (8): LCA5L, NINL, ODAM, STK11, TTN, URB1, VSTM2A, ZMAT1
Column: 41540_2019_90_MOESM4_ESM.xlsx-CRC_GeneSets-Unnamed_1108
Caption: of the data, the clusters of co-expression (subsequently referred to as modules, Supplemental Table **2**)  Supplemental Table 2

Genes (7): NIPSNAP3B, OGN, STK11IP, UROS, VWA5A, YJEFN3, ZMYM1
Column: 41540_2019_90_MOESM4_ESM.xlsx-CRC_GeneSets-Unnamed_1109
Caption: of the data, the clusters of co-expression (subsequently referred to as modules, Supplemental Table **2**)  Supplemental Table 2

Genes (9): ATP5MK, LCE1E, NISCH, OLFM1, STK25, TTYH1, WASHC3, ZACN, ZMYM4
Column: 41540_2019_90_MOESM4_ESM.xlsx-CRC_GeneSets-Unnamed_1110
Caption: of the data, the clusters of co-expression (subsequently referred to as modules, Supplemental Table **2**)  Supplemental Table 2

Genes (8): LDHAL6A, NKAPL, OLFML1, STK40, TUBA4B, USP1, WASL, ZMYND11
Column: 41540_2019_90_MOESM4_ESM.xlsx-CRC_GeneSets-Unnamed_1111
Caption: of the data, the clusters of co-expression (subsequently referred to as modules, Supplemental Table **2**)  Supplemental Table 2

Genes (7): LDHAL6B, NKX2-3, OLFML2A, STRN4, WDR35, ZBTB14, ZNF10
Column: 41540_2019_90_MOESM4_ESM.xlsx-CRC_GeneSets-Unnamed_1112
Caption: of the data, the clusters of co-expression (subsequently referred to as modules, Supplemental Table **2**)  Supplemental Table 2

Genes (9): LECT2, NKX3-2, OLFML2B, STUB1, TRARG1, USP5, WFDC3, ZBTB17, ZNF14
Column: 41540_2019_90_MOESM4_ESM.xlsx-CRC_GeneSets-Unnamed_1113
Caption: of the data, the clusters of co-expression (subsequently referred to as modules, Supplemental Table **2**)  Supplemental Table 2

Genes (9): LEFTY2, NLGN2, OLFML3, STX5, TUT1, USP10, WFS1, ZC3H7A, ZNF17
Column: 41540_2019_90_MOESM4_ESM.xlsx-CRC_GeneSets-Unnamed_1114
Caption: of the data, the clusters of co-expression (subsequently referred to as modules, Supplemental Table **2**)  Supplemental Table 2

Genes (8): LENEP, NLGN4X, OMD, STXBP2, UBE2O, USP16, WIF1, ZDHHC1
Column: 41540_2019_90_MOESM4_ESM.xlsx-CRC_GeneSets-Unnamed_1115
Caption: of the data, the clusters of co-expression (subsequently referred to as modules, Supplemental Table **2**)  Supplemental Table 2

Genes (9): LETM2, NLRP1, ORAI3, SUGP1, UBTD1, USP25, WIPI1, ZDHHC14, ZNF23
Column: 41540_2019_90_MOESM4_ESM.xlsx-CRC_GeneSets-Unnamed_1116
Caption: of the data, the clusters of co-expression (subsequently referred to as modules, Supplemental Table **2**)  Supplemental Table 2

Genes (8): LGALS12, NNMT, OSBPL6, SULT1A4, UCN, USP39, WNK4, ZFP57
Column: 41540_2019_90_MOESM4_ESM.xlsx-CRC_GeneSets-Unnamed_1117
Caption: of the data, the clusters of co-expression (subsequently referred to as modules, Supplemental Table **2**)  Supplemental Table 2

Genes (8): LGALS13, OSBPL8, SUPT5H, UCN2, USP47, WNT11, ZKSCAN7, ZNF30
Column: 41540_2019_90_MOESM4_ESM.xlsx-CRC_GeneSets-Unnamed_1118
Caption: of the data, the clusters of co-expression (subsequently referred to as modules, Supplemental Table **2**)  Supplemental Table 2

Genes (8): LGALS14, NOD1, OSMR, SURF4, ULBP3, UXS1, XDH, ZMYND10
Column: 41540_2019_90_MOESM4_ESM.xlsx-CRC_GeneSets-Unnamed_1119
Caption: of the data, the clusters of co-expression (subsequently referred to as modules, Supplemental Table **2**)  Supplemental Table 2

Genes (8): LHFPL1, NOG, OSR1, SWSAP1, UNC5A, VAMP3, XKRX, ZNF37A
Column: 41540_2019_90_MOESM4_ESM.xlsx-CRC_GeneSets-Unnamed_1120
Caption: of the data, the clusters of co-expression (subsequently referred to as modules, Supplemental Table **2**)  Supplemental Table 2

Genes (9): LHFPL3, LINGO2, NOTCH2, OSTM1, SYCE2, UNC13A, VDAC2, XPNPEP2, ZNF44
Column: 41540_2019_90_MOESM4_ESM.xlsx-CRC_GeneSets-Unnamed_1121
Caption: of the data, the clusters of co-expression (subsequently referred to as modules, Supplemental Table **2**)  Supplemental Table 2

Genes (9): LIPE, NOTCH3, P2RY14, SZRD1, UNC119B, VEZT, YAE1, ZNF114, ZNF45
Column: 41540_2019_90_MOESM4_ESM.xlsx-CRC_GeneSets-Unnamed_1122
Caption: of the data, the clusters of co-expression (subsequently referred to as modules, Supplemental Table **2**)  Supplemental Table 2

Genes (10): LHFPL4, LLGL1, NOTCH4, P3H1, SZT2, UPB1, VPS26A, YTHDF1, ZNF155, ZNF57
Column: 41540_2019_90_MOESM4_ESM.xlsx-CRC_GeneSets-Unnamed_1123
Caption: of the data, the clusters of co-expression (subsequently referred to as modules, Supplemental Table **2**)  Supplemental Table 2

Genes (9): LHPP, LMF1, P3H4, TAF6L, UPK3B, VPS29, YWHAB, ZNF205, ZNF71
Column: 41540_2019_90_MOESM4_ESM.xlsx-CRC_GeneSets-Unnamed_1124
Caption: of the data, the clusters of co-expression (subsequently referred to as modules, Supplemental Table **2**)  Supplemental Table 2

Genes (8): LHX3, LMO1, NOVA1, P4HA1, TAF10, VPS54, ZBTB10, ZNF75A
Column: 41540_2019_90_MOESM4_ESM.xlsx-CRC_GeneSets-Unnamed_1125
Caption: of the data, the clusters of co-expression (subsequently referred to as modules, Supplemental Table **2**)  Supplemental Table 2

Genes (8): LHX5, LMOD3, NOX4, P4HA2, TAGLN2, VTA1, ZBTB18, ZNF366
Column: 41540_2019_90_MOESM4_ESM.xlsx-CRC_GeneSets-Unnamed_1126
Caption: of the data, the clusters of co-expression (subsequently referred to as modules, Supplemental Table **2**)  Supplemental Table 2

Genes (10): LIM2, LMTK3, NPPC, P4HA3, TALDO1, USE1, VTI1A, ZBTB38, ZNF486, ZNF83
Column: 41540_2019_90_MOESM4_ESM.xlsx-CRC_GeneSets-Unnamed_1127
Caption: of the data, the clusters of co-expression (subsequently referred to as modules, Supplemental Table **2**)  Supplemental Table 2

Genes (9): LIN28B, NPR1, PABPC4L, TANGO6, USP2, WAC, ZBTB39, ZNF497, ZNF84
Column: 41540_2019_90_MOESM4_ESM.xlsx-CRC_GeneSets-Unnamed_1128
Caption: of the data, the clusters of co-expression (subsequently referred to as modules, Supplemental Table **2**)  Supplemental Table 2

Genes (8): NPR2, PABPC5, TAS2R8, USP37, WAPL, ZC4H2, ZNF516, ZNF85
Column: 41540_2019_90_MOESM4_ESM.xlsx-CRC_GeneSets-Unnamed_1129
Caption: of the data, the clusters of co-expression (subsequently referred to as modules, Supplemental Table **2**)  Supplemental Table 2

Genes (8): NPR3, PACS1, TBC1D10B, VAMP4, WARS2, ZCCHC7, ZNF536, ZNF91
Column: 41540_2019_90_MOESM4_ESM.xlsx-CRC_GeneSets-Unnamed_1130
Caption: of the data, the clusters of co-expression (subsequently referred to as modules, Supplemental Table **2**)  Supplemental Table 2

Genes (8): NPTX1, PALLD, TBC1D17, VAX2, WBP11, ZCCHC14, ZNF584, ZNF92
Column: 41540_2019_90_MOESM4_ESM.xlsx-CRC_GeneSets-Unnamed_1131
Caption: of the data, the clusters of co-expression (subsequently referred to as modules, Supplemental Table **2**)  Supplemental Table 2

Genes (7): NPTX2, PALM, TBCB, WDCP, ZDHHC13, ZNF596, ZNF93
Column: 41540_2019_90_MOESM4_ESM.xlsx-CRC_GeneSets-Unnamed_1132
Caption: of the data, the clusters of co-expression (subsequently referred to as modules, Supplemental Table **2**)  Supplemental Table 2

Genes (8): NPY1R, PALM2AKAP2, TBL3, VIPR2, WDFY1, ZDHHC21, ZNF100, ZNF599
Column: 41540_2019_90_MOESM4_ESM.xlsx-CRC_GeneSets-Unnamed_1133
Caption: of the data, the clusters of co-expression (subsequently referred to as modules, Supplemental Table **2**)  Supplemental Table 2

Genes (7): NR2F1, TBX5, VPS9D1, WDR12, ZDHHC23, ZNF107, ZNF660
Column: 41540_2019_90_MOESM4_ESM.xlsx-CRC_GeneSets-Unnamed_1134
Caption: of the data, the clusters of co-expression (subsequently referred to as modules, Supplemental Table **2**)  Supplemental Table 2

Genes (6): PALMD, TCF3, WDR33, ZFP1, ZNF112, ZNF688
Column: 41540_2019_90_MOESM4_ESM.xlsx-CRC_GeneSets-Unnamed_1135
Caption: of the data, the clusters of co-expression (subsequently referred to as modules, Supplemental Table **2**)  Supplemental Table 2

Genes (7): PAM, TCF19, VPS37D, WDR43, ZFP64, ZNF117, ZNF697
Column: 41540_2019_90_MOESM4_ESM.xlsx-CRC_GeneSets-Unnamed_1136
Caption: of the data, the clusters of co-expression (subsequently referred to as modules, Supplemental Table **2**)  Supplemental Table 2

Genes (8): NR3C1, PANX1, TCOF1, VWCE, WDR75, ZG16, ZNF124, ZNF768
Column: 41540_2019_90_MOESM4_ESM.xlsx-CRC_GeneSets-Unnamed_1137
Caption: of the data, the clusters of co-expression (subsequently referred to as modules, Supplemental Table **2**)  Supplemental Table 2

Genes (7): DNAAF10, NR4A3, PAPSS1, TCTA, ZHX3, ZNF136, ZNF808
Column: 41540_2019_90_MOESM4_ESM.xlsx-CRC_GeneSets-Unnamed_1138
Caption: of the data, the clusters of co-expression (subsequently referred to as modules, Supplemental Table **2**)  Supplemental Table 2

Genes (6): DYNC2I1, NREP, PARD3B, TECR, WDSUB1, ZMYND8
Column: 41540_2019_90_MOESM4_ESM.xlsx-CRC_GeneSets-Unnamed_1139
Caption: of the data, the clusters of co-expression (subsequently referred to as modules, Supplemental Table **2**)  Supplemental Table 2

Genes (8): NRK, PARD6G, TEDC2, WDR62, WTAP, ZNF138, ZNF74, ZNF883
Column: 41540_2019_90_MOESM4_ESM.xlsx-CRC_GeneSets-Unnamed_1140
Caption: of the data, the clusters of co-expression (subsequently referred to as modules, Supplemental Table **2**)  Supplemental Table 2

Genes (7): NRP1, PARVA, TELO2, XPOT, ZNF140, ZNF217, ZP1
Column: 41540_2019_90_MOESM4_ESM.xlsx-CRC_GeneSets-Unnamed_1141
Caption: of the data, the clusters of co-expression (subsequently referred to as modules, Supplemental Table **2**)  Supplemental Table 2

Genes (7): NRP2, PBX3, TERF2, WDR91, XRCC5, ZNF141, ZNF233
Column: 41540_2019_90_MOESM4_ESM.xlsx-CRC_GeneSets-Unnamed_1142
Caption: of the data, the clusters of co-expression (subsequently referred to as modules, Supplemental Table **2**)  Supplemental Table 2

Genes (7): NRTN, PCBP3, TERF2IP, WFDC8, YAF2, ZNF148, ZSCAN12
Column: 41540_2019_90_MOESM4_ESM.xlsx-CRC_GeneSets-Unnamed_1143
Caption: of the data, the clusters of co-expression (subsequently referred to as modules, Supplemental Table **2**)  Supplemental Table 2

Genes (8): NRXN3, PCDH7, TEX261, WFDC10A, YARS2, ZNF160, ZNF322, ZSWIM9
Column: 41540_2019_90_MOESM4_ESM.xlsx-CRC_GeneSets-Unnamed_1144
Caption: of the data, the clusters of co-expression (subsequently referred to as modules, Supplemental Table **2**)  Supplemental Table 2

Genes (6): NSG1, PCDH9, TFEB, YBEY, ZNF175, ZNF503
Column: 41540_2019_90_MOESM4_ESM.xlsx-CRC_GeneSets-Unnamed_1145
Caption: of the data, the clusters of co-expression (subsequently referred to as modules, Supplemental Table **2**)  Supplemental Table 2

Genes (7): NTM, PCDH12, TFPT, WNT4, YBX3, ZNF177, ZNF514
Column: 41540_2019_90_MOESM4_ESM.xlsx-CRC_GeneSets-Unnamed_1146
Caption: of the data, the clusters of co-expression (subsequently referred to as modules, Supplemental Table **2**)  Supplemental Table 2

Genes (7): NUAK1, PCDH17, THAP11, WNT7B, YEATS4, ZNF180, ZNF563
Column: 41540_2019_90_MOESM4_ESM.xlsx-CRC_GeneSets-Unnamed_1147
Caption: of the data, the clusters of co-expression (subsequently referred to as modules, Supplemental Table **2**)  Supplemental Table 2

Genes (6): NWD2, PCDH18, THAP12, WNT8A, YIPF4, ZNF608
Column: 41540_2019_90_MOESM4_ESM.xlsx-CRC_GeneSets-Unnamed_1148
Caption: of the data, the clusters of co-expression (subsequently referred to as modules, Supplemental Table **2**)  Supplemental Table 2

Genes (6): NXN, PCDHB2, WNT10A, YME1L1, ZNF211, ZNF703
Column: 41540_2019_90_MOESM4_ESM.xlsx-CRC_GeneSets-Unnamed_1149
Caption: of the data, the clusters of co-expression (subsequently referred to as modules, Supplemental Table **2**)  Supplemental Table 2

Genes (6): ODAM, PCDHB4, THOP1, YWHAQ, ZNF221, ZNF711
Column: 41540_2019_90_MOESM4_ESM.xlsx-CRC_GeneSets-Unnamed_1150
Caption: of the data, the clusters of co-expression (subsequently referred to as modules, Supplemental Table **2**)  Supplemental Table 2

Genes (7): OGN, PCDHB5, THYN1, XAGE3, ZBTB2, ZNF222, ZNF713
Column: 41540_2019_90_MOESM4_ESM.xlsx-CRC_GeneSets-Unnamed_1151
Caption: of the data, the clusters of co-expression (subsequently referred to as modules, Supplemental Table **2**)  Supplemental Table 2

Genes (6): OLFM1, PCDHB6, TICAM1, XCL1, ZBTB11, ZNF223
Column: 41540_2019_90_MOESM4_ESM.xlsx-CRC_GeneSets-Unnamed_1152
Caption: of the data, the clusters of co-expression (subsequently referred to as modules, Supplemental Table **2**)  Supplemental Table 2

Genes (6): OLFML1, PCDHB7, TIGD3, ZBTB24, ZNF224, ZNF827
Column: 41540_2019_90_MOESM4_ESM.xlsx-CRC_GeneSets-Unnamed_1153
Caption: of the data, the clusters of co-expression (subsequently referred to as modules, Supplemental Table **2**)  Supplemental Table 2

Genes (6): OLFML2A, PCDHB13, TIMM8B, ZC3H8, ZNF225, ZNFX1
Column: 41540_2019_90_MOESM4_ESM.xlsx-CRC_GeneSets-Unnamed_1154
Caption: of the data, the clusters of co-expression (subsequently referred to as modules, Supplemental Table **2**)  Supplemental Table 2

Genes (6): OLFML2B, PCDHB15, TIMM10, XPR1, ZC3H15, ZNF226
Column: 41540_2019_90_MOESM4_ESM.xlsx-CRC_GeneSets-Unnamed_1155
Caption: of the data, the clusters of co-expression (subsequently referred to as modules, Supplemental Table **2**)  Supplemental Table 2

Paper: PMC6459838 (part 34 of 35)
